Source: Rummagene, which extracts columns of genes from supplementary tables. Genes are given as human symbols even where the study used another organism, and not in the table's order.

Genes (746): AARS1 ABHD14A ABHD14B ACAT2 ACE ACLY ACO1 ACOT7 ACTB ACTN1 ACTN4 ACTR1A ACTR2 ACTR3 ADSS2 AFP AGR2 AGRN AHCY AHSA1 AHSG AIFM1 AIMP1 AIMP2 AK1 AK2 AKR1B1 ALAD ALB ALCAM ALDH9A1 ALDOA ALDOC AMBP AMDHD1 ANP32A ANXA1 ANXA2 ANXA3 ANXA5 ANXA7 ANXA8L1 AP1B1 AP1M2 AP1S1 AP2A2 AP3D1 APEX1 API5 APLP2 APOA1 APOB APP APRT ARCN1 ARF1 ARF3 ARF4 ARF6 ARHGAP1 ARHGAP45 ARHGDIA ARPC1B ARPC2 ARPC3 ARPC4 ARPC5L ASNS ATIC ATP1A1 ATP1B1 ATP5F1B ATP6AP2 ATP6V1B2 ATP6V1C1 ATP6V1E1 B2M B4GALT1 BCAT1 BGN BLMH BLVRA BLVRB BPNT1 BSG BUB3 BZW1 BZW2 C3 C5orf34 C7 CAB39 CAB39L CACNA2D1 CACYBP CAD CALM3 CAND1 CAP1 CAPG CAPN1 CAPN2 CAPNS1 CAPZA1 CAPZA2 CAPZB CARS1 CBS CBX3 CCAR2 CCL2 CCN1 CCT2 CCT3 CCT4 CCT5 CCT6A CCT7 CCT8 CD44 CD81 CD9 CDC37 CDH1 CFB CFL1 CFL2 CHORDC1 CIAO1 CKAP5 CKMT1A CLDN4 CLEC3B CLIC4 CLTC CLU CLUH CNDP2 CNOT1 CNOT9 CNP CNTN1 COL18A1 COL1A1 COL1A2 COL3A1 COL6A1 COMMD2 COMP COPA COPB1 COPB2 COPE COPG1 COPS2 COPS3 COPS4 COPS5 COPS6 COPS7B COTL1 CP CPOX CRABP2 CRK CSE1L CSNK1G1 CSTB CTH CTNNB1 CTSD CTSH CTSL CUL3 CWF19L1 CXCL8 CYCS CYRIB DAG1 DARS1 DCXR DDB1 DDT DDX17 DDX21 DDX39A DDX39B DDX3X DDX6 DHX9 DIABLO DMBT1 DNAJA2 DNPEP DPH5 DPP3 DPYSL2 DRG1 DSC1 DSG2 DSP DUT DYNC1H1 DYNLL2 DYRK1B EEF1B2 EEF1D EEF1G EEF2 EFHD2 EFTUD2 EGFR EIF1AX EIF2A EIF2B1 EIF2B2 EIF2S1 EIF2S3 EIF3A EIF3B EIF3D EIF3E EIF3F EIF3H EIF3I EIF3K EIF3L EIF3M EIF4A1 EIF4A3 EIF4G1 EIF4G2 EIF5A EIF6 ELAVL1 ENO3 EPCAM EPHA2 EPRS1 ERH ERP29 ESD ETF1 EZR F11R F2 F5 FABP5 FAM3C FAM3D FASN FBLN1 FDPS FEN1 FETUB FH FKBP4 FLNA FLNB FN1 FTH1 FTL FUCA1 G3BP1 G6PD GANAB GAPDH GARS1 GC GCLC GDI1 GDI2 GET3 GFUS GGCT GGH GLO1 GLOD4 GLRX3 GLTP GLUL GM2A GMPPB GNAI3 GNPDA2 GOLM1 GOT1 GOT2 GPD1L GPI GPRC5A GRB2 GSN GSPT1 GSPT2 GSR GSS GSTO1 GUK1 H2AC14 H2BC10 H2BC13 H3-3A H4C7 HAGH HARS1 HAT1 HDAC2 HDGF HDHD2 HGFAC HIKESHI HK1 HNRNPA1 HNRNPA2B1 HNRNPAB HNRNPD HNRNPF HNRNPK HNRNPL HNRNPR HNRNPU HNRNPUL2 HPRT1 HSP90AA1 HSP90AB1 HSP90B1 HSPA4 HSPA5 HSPA8 HSPBP1 HSPD1 HSPH1 HTRA1 IARS1 IDE IGF2R IL17C ILF2 ILF3 IMPA1 IMPDH2 IPO4 IPO5 IPO7 IPO9 IQGAP1 ISOC1 ITGA3 ITGA6 ITGB1 ITIH1 ITIH2 ITIH3 ITIH4 KARS1 KLK6 KLKB1 KPNA2 KPNA3 KPNB1 KRT1 KRT10 KRT14 KRT18 KRT2 KRT3 KRT34 KRT7 KRT75 KRT86 LACTB2 LAMA3 LAMB2 LAMB3 LAMC1 LAMC2 LCP1 LDHA LDHB LDLR LGALS3 LMNA LMNB1 LOX LRP1 LRRC59 LTF LUC7L LUC7L3 MACROH2A1 MAD2L1 MAGOHB MAP2K1 MAP4 MAPK1 MARCKS MARK3 MAT2A MAT2B MATR3 MCM2 MCM6 MDH1 MDH2 MET MGAM2 MMP13 MMP9 MPI MRC2 MRI1 MRTO4 MSN MTHFD1 MVP MYDGF MYG1 MYH9 MYL6 MYO18B NAA15 NAA25 NAA50 NACA NAGK NANS NAPA NARS1 NASP NCCRP1 NDNF NME1 NME2 NPC2 NPEPPS NPM1 NQO1 NRDC NRP1 NSF NSFL1C NT5C3B NUCLEOLIN NUDC NUDT1 NUDT21 NUDT5 OLA1 OTUB1 P4HB PA2G4 PABPC1 PACSIN2 PAFAH1B1 PAICS PAM PARK7 PARP1 PARP6 PCMT1 PCNA PDCD6IP PDE6D PDIA3 PDIA4 PDIA6 PDXK PEBP1 PFDN2 PFDN5 PFN1 PGD PGK1 PGLS PGP PHLPP2 PHPT1 PI4K2A PIGR PIR PITPNB PKDREJ PLAT PLAU PLEC PLG PLOD1 PLOD3 PLPBP PLS3 PMM2 PNP POLR2H POSTN PPID PPM1G PPME1 PPP1CB PPP1R7 PPP2CA PPP2R1A PPP2R2A PPP4C PPP6C PRDX1 PRDX4 PRDX5 PRDX6 PRICKLE2 PRKAG1 PRKAR2A PRKCSH PRMT1 PRPS1 PRSS22 PSAP PSAT1 PSMA1 PSMA2 PSMA3 PSMA5 PSMA6 PSMA7 PSMB1 PSMB2 PSMB3 PSMB4 PSMB5 PSMB6 PSMB7 PSMC2 PSMC3 PSMC5 PSMC6 PSMD1 PSMD11 PSMD12 PSMD13 PSMD14 PSMD2 PSMD3 PSMD5 PSMD7 PSMD8 PSMD9 PSME1 PSME2 PSME3 PSMG3 PSPH PTBP1 PTGR1 PTK7 PTMA PTPA PTPRF PTPRK PTPRZ1 PTX3 PUF60 PYCR3 PYGB PYGL QARS1 QPCTL RAB11A RAB1A RAB2A RAB35 RAB5C RAB7A RAC1 RACK1 RALA RAN RAP1A RARS1 RBBP7 RBM39 RBM8A RBP4 RCC2 REEP5 RGN RHOA RIDA RMDN1 RNH1 RPA2 RPL11 RPL12 RPL18 RPL22 RPL27 RPL30 RPL6 RPLP0 RPLP2 RPS2 RPS3 RPSA RTN3 RTRAF RUVBL1 RUVBL2 S100A11 S100A8 SAE1 SAR1A SARS1 SBDS SCRN2 SDC1 SDC4 SDCBP SEC13 SEC23A SEC23B SELENBP1 SEMA3C SEMA7A SEPTIN11 SEPTIN2 SEPTIN7 SEPTIN9 SERPINA7 SERPINA9 SERPINB1 SERPINB5 SERPINB6 SERPINC1 SERPIND1 SERPINE1 SERPINE2 SERPINF1 SET SF3A1 SF3B3 SGTA SH3BGRL3 SHMT1 SLPI SMARCC1 SMC1A SND1 SNRNP200 SNRPB SNRPD1 SNRPD2 SNRPD3 SNRPE SNX5 SOD1 SORT1 SPINT1 SPR SPTAN1 SPTBN1 SRM SRPX2 SSB STIP1 STRAP SUB1 SULT1A1 SYNCRIP TAGLN2 TARS1 TATDN1 TBX19 TCP1 TF TFRC TGFB2 THBS1 THOP1 THUMPD1 TIMP1 TIMP2 TKT TLN1 TMEM132B TNPO1 TNPO3 TNRC6B TOP2A TOP2B TPI1 TPM1 TPM3 TPM4 TPP2 TPT1 TRAPPC3 TSN TSNAX TTC27 TTLL12 TUBA1B TUBB TUBB2A TUBB4B TUBB6 TWF1 TXN TXNL1 TYMS U2AF2 UBA1 UBB UBE2I UBE2K UBE2L3 UBE2M UBE2N UBE2V2 UBLCP1 UCHL3 UCHL5 UFD1 UGP2 UPF1 UPP1 USO1 USP14 USP5 USP7 VAPA VARS1 VCL VCP VPS26A VPS29 VPS35 XPO1 XPO7 XPOT YARS1 YWHAB YWHAE YWHAG YWHAH YWHAQ YWHAZ ZNF207
Column: 11658_2024_601_MOESM1_ESM.xlsx-20220525_ver-Gene_name

Genes (742): AARS1 ABHD14A ABHD14B ACAT2 ACLY ACO1 ACOT7 ACTB ACTN1 ACTN4 ACTR1A ACTR2 ACTR3 ADH4 ADPRS ADSS2 AFP AGR2 AGRN AHCY AHSA1 AHSG AIFM1 AIMP2 AK1 AK2 AKR1B1 ALAD ALB ALCAM ALDH16A1 ALDOA ALDOC AMBP AMDHD1 ANP32E ANXA1 ANXA2 ANXA4 ANXA5 ANXA6 ANXA8L1 AP1B1 AP1M1 AP1S2 AP2A1 AP2B1 AP2M1 AP2S1 AP3D1 APEX1 APOA1 APOB APP ARCN1 ARF1 ARF3 ARF4 ARF6 ARHGDIA ARPC1B ARPC2 ARPC3 ARPC4 ARPC5L ASAH1 ASRGL1 ATP1A1 ATP5F1B ATP6AP2 ATP6V1B2 ATP6V1C1 ATP6V1E1 B2M B4GALT1 BGN BLMH BLVRB BMP1 BPNT1 BYSL BZW2 C1QTNF5 C2 C3 C7 CA2 CAB39L CACNA2D1 CACYBP CALM3 CAMK2D CAND1 CANT1 CAP1 CAPG CAPN1 CAPN2 CAPNS1 CAPZA1 CAPZA2 CAPZB CCAR2 CCDC80 CCN1 CCT2 CCT3 CCT4 CCT5 CCT6A CCT7 CCT8 CD109 CD9 CDC37 CERT1 CFB CFL1 CFL2 CHST14 CKAP5 CKB CLEC11A CLEC3B CLIC1 CLIC4 CLTC CLU CMPK1 CNDP2 CNOT1 CNOT9 CNP COL11A1 COL12A1 COL15A1 COL18A1 COL1A1 COL1A2 COL3A1 COL5A1 COL5A2 COL6A1 COMMD2 COMP COPA COPB1 COPB2 COPE COPG1 COPS2 COPS3 COPS4 COPS5 COPS6 COPS7A COPS7B COPZ1 COPZ2 CORO1C COTL1 CPPED1 CRK CRYL1 CS CSE1L CSNK1G1 CSPG4 CSTB CTSB CTSD CTSH CTSK CTSL CTSZ CXCL8 CYCS CYFIP1 CYRIB DARS1 DCTD DCTN1 DCTN2 DCUN1D1 DCXR DDB1 DDT DDX17 DDX39A DDX39B DDX3X DDX6 DHX9 DKK3 DNAJA2 DNASE2 DPP9 DPYSL2 DPYSL3 DRG1 DSTN DUT DYNC1H1 DYNC1I2 ECPAS EDIL3 EEF1B2 EEF1D EEF1E1 EEF1G EEF2 EFHD2 EFTUD2 EIF1AX EIF2A EIF2S1 EIF2S3 EIF3A EIF3B EIF3C EIF3D EIF3E EIF3F EIF3H EIF3I EIF3K EIF3L EIF3M EIF4A1 EIF4A3 EIF4E EIF4G1 EIF4G2 EIF5A EIF6 ENO1 ENO2 ENO3 ENOPH1 EPHA2 EPRS1 ETF1 EZR F2 F5 FABP5 FAM3C FASN FAT1 FBLN1 FBLN2 FBN1 FBN2 FDPS FEN1 FERMT2 FETUB FH FHL3 FKBP10 FKBP4 FLII FLNA FLNB FN1 FSCN1 FSTL1 FTH1 FTL G3BP1 G6PD GANAB GARIN1B GARS1 GC GDI1 GDI2 GFUS GGCT GGH GLB1 GLO1 GLOD4 GLRX3 GM2A GMFB GNAI2 GNB1 GNPDA1 GNPDA2 GOT1 GOT2 GPC1 GPI GPNMB GRB2 GRN GRWD1 GSN GSPT1 GSPT2 GSR GSTA3 GSTO1 GSTP1 GUK1 H1-2 H2AC12 H2AZ2 H4C7 HAGH HAPLN1 HAPLN3 HARS1 HAT1 HDHD2 HK1 HNRNPA1 HNRNPA2B1 HNRNPAB HNRNPD HNRNPF HNRNPK HNRNPL HNRNPR HNRNPU HNRNPUL2 HPRT1 HSP90AA1 HSP90AB1 HSP90B1 HSPA13 HSPA2 HSPA4 HSPA5 HSPA8 HSPG2 HTRA1 IARS1 IDE IDH1 IFIT5 IGF2R IGFBP7 ILF2 ILF3 IMPA1 IMPDH2 INHBA IPO5 IPO7 IPO9 IQGAP1 ISOC1 IST1 ITGB1 ITIH1 ITIH2 ITIH3 ITIH4 JAG1 KARS1 KIF5B KPNA2 KPNB1 KRT1 KRT10 KRT14 KRT2 KRT3 KRT75 LACTB2 LAMA2 LAMA4 LAMB1 LAMB2 LAMC1 LAP3 LDHA LDHB LFNG LGALS1 LGALS3 LGMN LMNA LMNB1 LOX LOXL1 LOXL2 LRP1 LRRC47 LRRC57 LTBP1 LUC7L2 LUM MACROH2A1 MAGOHB MAP1B MAP1LC3B MAP2K1 MAPK1 MARK3 MDH1 MDH2 MFGE8 MMP2 MRC2 MRTO4 MSN MTAP MTHFD1 MVP MXRA8 MYDGF MYH9 MYL6 NAA50 NACA NAGLU NANS NAP1L1 NAPA NARS1 NASP NAXE NCKAP1 NID2 NME1 NME2 NPC2 NPEPPS NPM1 NQO1 NQO2 NRDC NRP1 NT5C3B NTAN1 NUCLEOLIN NUDC NUDT21 NUDT5 OLA1 OLFML3 OSTF1 OTUB1 P4HB PA2G4 PABPC1 PAFAH1B1 PAFAH1B2 PAFAH1B3 PAICS PAM PAPPA PARK7 PARP6 PARVB PBK PCMT1 PCNA PCOLCE PDCD6IP PDIA3 PDIA6 PDXK PEBP1 PEPD PFKP PFN1 PFN2 PGD PGK1 PGLS PGP PHLPP2 PHPT1 PI4K2A PICALM PITHD1 PITPNA PITPNB PLAA PLEC PLG PLOD1 PLOD2 PLOD3 PLPBP PLS3 PMM2 PNP POSTN PPIC PPID PPIH PPME1 PPP1CB PPP2CA PPP2R1A PPP2R2A PPP6C PRDX1 PRDX2 PRDX4 PRDX6 PRICKLE2 PRKACA PRMT1 PRPF8 PRPS1 PRPS2 PSAP PSAT1 PSMA1 PSMA2 PSMA3 PSMA5 PSMA6 PSMA7 PSMA8 PSMB1 PSMB2 PSMB3 PSMB4 PSMB5 PSMB6 PSMB7 PSMC2 PSMC3 PSMC5 PSMC6 PSMD1 PSMD11 PSMD12 PSMD13 PSMD14 PSMD2 PSMD3 PSMD5 PSMD7 PSMD8 PSME1 PSME2 PSME3 PSMG3 PSPH PTBP1 PTGR1 PTK7 PTMA PTPA PUF60 PURA PYGB PYGL QDPR QPCTL QSOX1 RAB11B RAB1A RAB2A RAB5C RAB6A RAC1 RACK1 RALB RAN RANBP3 RAP1B RARRES2 RARS1 RBBP4 RBBP7 RBKS RBP4 RCC2 REEP5 RHOA RIDA RNH1 RPL10A RPLP0 RPLP2 RPS3 RPSA RRM2 RSU1 RTN3 RTN4 RTRAF RUVBL1 RUVBL2 S100A11 S100A4 SAE1 SAR1A SCPEP1 SDC4 SEC13 SEC22B SEC23A SEC23B SEC24B SEC24C SEC24D SEC31A SEPHS1 SEPTIN11 SEPTIN2 SEPTIN7 SEPTIN9 SERPINA7 SERPINB1 SERPINB10 SERPINB6 SERPINB8 SERPINB9 SERPINC1 SERPIND1 SERPINE1 SERPINE2 SERPINF1 SERPINH1 SET SF3A1 SF3B3 SFRP2 SGTA SH3BGRL3 SHMT1 SIL1 SIRT5 SLC25A4 SLC3A2 SMC2 SND1 SNRNP200 SNRPB SNRPD1 SNRPD2 SNRPD3 SNRPE SOD1 SPARC SPR SPTAN1 SPTBN1 SRP72 SRPX SRPX2 SRSF1 SSRP1 STC1 STIP1 STRAP SUB1 SYNCRIP TAGLN TAGLN2 TAGLN3 TARS1 TBCB TCP1 TF TFG TFRC TG THBS1 THBS4 THOP1 THY1 TIMP2 TKT TLN1 TMOD2 TNPO1 TNRC6B TPI1 TPM3 TPM4 TPP1 TPP2 TPT1 TSN TSNAX TTLL12 TUBA1B TUBB TUBB2A TUBB4B TWF1 TWF2 TXN TXNDC5 TXNL1 TXNRD1 U2AF2 UBA1 UBA2 UBB UBE2K UBE2L3 UBE2M UBE2N UBE2V1 UBE2V2 UBR4 UCHL5 UFD1 UPF1 UPP1 USO1 USP14 USP5 USP7 USP9Y VAMP7 VAPA VAPB VAT1 VBP1 VCL VCP VIM VNN1 VPS26A VPS35 WARS1 WDR1 XPO1 XPOT YARS1 YTHDF1 YWHAB YWHAE YWHAG YWHAH YWHAQ YWHAZ ZFR ZNF207
Column: 11658_2024_601_MOESM2_ESM.xlsx-20220525_ver-Gene_name

Paper: PMC11140979
